Paper: PMC7190674 (part 2 of 3)
Gene lists read by software from the paper's tables and supplementary files (Rummagene). Names were converted to human gene symbols, whatever the organism studied; row order is not kept.

Column: 41467_2020_15815_MOESM9_ESM.xlsx-Tab3-LAPC9-AI-Unnamed_1
Caption: To uncover the mechanisms of action of E**7**  Supplementary Data 7
Genes (2381): A1CF, A4GALT, AACS, AADAT, AASS, ABAT, ABCA10, ABCA12, ABCA2, ABCC4, ABHD11, ABHD12B, ABHD14B, ABLIM3, ABT1, ACACA, ACACB, ACAD10, ACBD4, ACBD7, ACCS, ACER3, ACKR5, ACOXL, ACP3, ACSS1, ACTR3C, ADAM11, ADAM20, ADAM21, ADAM22, ADAM32, ADAM7, ADAMTS14, ADAMTS15, ADAMTS16, ADAMTS17, ADAMTS19, ADAMTS6, ADAMTS7, ADAMTSL1, ADAMTSL3, ADAMTSL5, ADCY1, ADCY10, ADCY6, ADGRB1, ADGRF1, ADGRF4, ADH1C, ADM2, ADM5, ADORA1, ADPRH, ADPRHL1, ADRB1, ADRB2, ADTRP, AEBP1, AFAP1, AFAP1L1, AFF3, AGER, AGMAT, AGPAT4, AGT, AHCY, AHCYL1, AHR, AHRR, AIF1L, AK4, AK7, AK8, AK9, AKAP12, AKAP3, AKAP6, AKAP7, AKNA, AKR1C1, AKR1C2, AKR1C3, AKR1E2, ALAS1, ALDH1A2, ALDH1L2, ALDH3A1, ALDH7A1, ALG6, ALKAL2, ALX4, AMER1, AMOTL2, ANGPTL4, ANKHD1, ANKLE1, ANKMY1, ANKRD1, ANKRD22, ANKRD29, ANKRD30A, ANKRD36, ANKRD62, ANKRD65, ANLN, ANO1, ANO7, ANO9, ANPEP, ANXA1, AOC1, AOC2, AOC3, AP3M2, AP5S1, APCDD1, APCDD1L, APLN, APLP1, AQP1, AQP4, ARAP3, ARC, AREG, ARHGAP11A, ARHGAP11B, ARHGAP19, ARHGAP30, ARHGAP33, ARHGAP42, ARHGAP5, ARHGEF19, ARHGEF26, ARHGEF39, ARHGEF6, ARID3B, ARID5A, ARK2C, ARL15, ARL4C, ARL6IP4, ARMCX1, ARPIN, ARR3, ARRDC2, ASAP3, ASB6, ASF1B, ASIC1, ASPM, ASPNAT, ASRGL1, ATAD2, ATAD5, ATF3, ATF5, ATF6B, ATG101, ATG16L2, ATG4A, ATG4C, ATOSB, ATP10A, ATP2B3, ATP6V0C, ATP6V0D1, ATP6V1D, ATP6V1E1, ATP8A1, ATP8B3, ATRIP, ATXN1, ATXN1L, AURKA, AURKB, AURKC, AVPR1B, AXIN2, AZIN2, B3GLCT, B3GNT7, B4GALNT1, B9D1, BACH2, BCHE, BCKDHA, BCL10, BCL2L2, BCL6, BCO2, BDNF, BEND5, BEND7, BHLHE41, BICDL1, BIRC3, BIRC5, BIVM, BLM, BMP2, BMP8B, BMPR1B, BNIP3, BORCS6, BPIFB2, BRCA1, BRCA2, BRD3OS, BRI3BP, BRINP2, BRINP3, BRIP1, BTBD18, BTG2, BTN2A1, BUB1, BUB1B, BUD31, C10orf143, C12orf75, C14orf39, C15orf61, C17orf107, C18orf54, C19orf53, C1QL4, C1QTNF12, C1QTNF7, C1RL, C1S, C1orf105, C1orf122, C1orf162, C1orf52, C20orf96, C22orf39, C2CD4A, C2CD5, C5, C5orf46, C6orf141, C8orf33, C8orf34, C9orf43, CA11, CA5B, CA8, CA9, CABIN1, CABP7, CACFD1, CACNA1A, CACNA2D1, CACNB4, CACNG8, CACTIN, CADM1, CADPS2, CALB1, CAMK2B, CAMK2N1, CAMK4, CAMKK1, CAMKK2, CAP1, CAPN2, CAPN8, CARD6, CARF, CARMIL2, CASP14, CASP6, CATSPER2, CAV1, CBLL1, CBR3, CBR4, CBS, CBX7, CCAR2, CCDC102B, CCDC122, CCDC134, CCDC138, CCDC141, CCDC154, CCDC159, CCDC18, CCDC181, CCDC30, CCDC33, CCDC61, CCDC73, CCDC74A, CCDC74B, CCDC77, CCDC80, CCDC81, CCDC87, CCL26, CCN1, CCNA1, CCNA2, CCNB1, CCNB2, CCND1, CCNF, CCNK, CCNP, CD101, CD163L1, CD302, CD55, CD7, CD70, CD83, CDA, CDC20, CDC25C, CDC45, CDC6, CDC7, CDCA2, CDCA3, CDCA7, CDCA8, CDH26, CDH7, CDK1, CDK11A, CDK11B, CDK5RAP2, CDK6, CDKL3, CDKL4, CDKN1A, CDKN2A, CDKN2AIP, CDKN2B, CDKN2C, CDKN3, CDNF, CDYL, CEACAM19, CEACAM6, CEBPZ, CEL, CENPA, CENPE, CENPF, CENPI, CENPK, CENPM, CENPU, CEP126, CEP128, CEP152, CEP295NL, CEP55, CEP78, CES3, CFAP263, CFAP418, CFAP44, CFAP45, CFAP92, CFAP96, CFD, CFP, CGNL1, CGREF1, CHAF1A, CHAF1B, CHML, CHMP2A, CHMP2B, CHMP4B, CHMP5, CHODL, CHRM3, CHRNA5, CHST2, CHST9, CHTF18, CILP2, CIMIP2C, CINP, CIP2A, CIRSR, CIT, CKAP2L, CLCC1, CLCF1, CLDN11, CLDN9, CLDND1, CLEC11A, CLEC2D, CLIC3, CLMB, CLMP, CLN6, CLP1, CLSPN, CLSTN2, CLU, CMPK2, CMYA5, CNFN, CNGB3, CNIH2, CNRIP1, CNTLN, CNTN1, CNTN2, CNTNAP3B, COL10A1, COL12A1, COL17A1, COL18A1, COL21A1, COL25A1, COL28A1, COL2A1, COL3A1, COL4A1, COL4A6, COL6A3, COL8A2, COL9A2, COLQ, COQ10B, COQ2, CORO6, COTL1, COX6B2, COXFA4L2, CPA4, CPAMD8, CPED1, CPNE2, CPNE4, CPNE7, CPNE8, CPT1C, CRACR2A, CREB3, CREB3L2, CREBRF, CREBZF, CRHR2, CRIP1, CRISP3, CRISPLD2, CRTC1, CSAD, CSF3, CSGALNACT1, CSKMT, CSPG5, CSRNP1, CSRNP3, CSTF2T, CTDSP1, CTDSPL, CTNNAL1, CTPS1, CTPS2, CTSV, CWC25, CWH43, CX3CL1, CXCL2, CXXC4, CYBB, CYBRD1, CYLD, CYP11A1, CYP26B1, CYP2C9, CYP2E1, CYP39A1, CYP3A5, CYP4F11, CYP4V2, CYSRT1, CZIB, DACT3, DBNDD2, DCAF4L1, DCAKD, DCHS2, DCLK1, DDB2, DDIT4, DDR2, DDX18, DDX23, DDX24, DDX27, DDX28, DDX53, DDX55, DDX60, DEDD2, DENND1A, DENND2A, DENND2C, DEPDC1, DEPDC1B, DEPTOR, DGKB, DGKG, DGUOK, DHCR7, DHFR, DHFR2, DHRS2, DHRS4L2, DHRS9, DHTKD1, DHX38, DIABLO, DIAPH3, DIO1, DIO3, DIRAS1, DISP1, DISP2, DISP3, DKK1, DLC1, DLGAP1, DLGAP5, DLK2, DLX3, DMBX1, DMKN, DNA2, DNAH11, DNAH12, DNAH17, DNAH5, DNAH6, DNAH8, DNAJB2, DNAJB7, DNASE1L1, DNASE2B, DNER, DNM1, DNMT1, DNMT3A, DNMT3B, DNPH1, DOC2A, DOCK11, DOHH, DOK7, DPH6, DPP4, DPY19L2, DPYSL3, DPYSL5, DRP2, DSC3, DSCC1, DSEL, DTL, DTNB, DTWD2, DUSP10, DUSP4, DUSP5, DUSP6, DUSP8, DUSP9, DZIP1, E2F1, E2F7, E2F8, E4F1, EBF4, EBP, ECHDC2, ECI1, ECT2, EDN1, EEF1AKMT3, EFCAB12, EFHC1, EFNA2, EFNB2, EFNB3, EFR3B, EGR1, EGR2, EHD2, EID2B, EIF1AD, EIF4A1, EIF4E3, ELF1, ELFN2, ELOC, ELOVL2, ELOVL4, ELP4, EMC6, EMID1, EMILIN3, EML6, EMP1, EMP3, EN2, ENO1, ENO2, ENOSF1, ENPP3, ENTPD1, ENTPD5, ENTPD8, EOLA1, EOLA2, EPB41L3, EPGN, EPHA10, EPHA2, EPHX2, EPM2A, EPM2AIP1, ERBB2, ERBB3, ERC2, ERCC6L, ERFE, ERGIC1, ERMAP, ERO1B, ERRFI1, ERVH48-1, ERVK3-1, ESCO2, ESPL1, ESPNL, ESR2, ESS2, ETS1, ETV1, ETV4, ETV5, EVC, EXO1, EXOC8, EYA2, EZH2, EZR, F2R, F5, FABP3, FADS1, FADS2, FAF2, FAH, FAIM, FAM111B, FAM13C, FAM161A, FAM169A, FAM171A2, FAM177B, FAM184B, FAM20C, FAM216A, FAM227A, FAM228B, FAM43B, FAM76A, FAM81A, FAM86B1, FANCD2, FANCI, FANCL, FAS, FASN, FAT2, FAT4, FAU, FBLL1, FBLN1, FBLN2, FBN3, FBXL4, FBXO21, FBXO27, FBXO32, FBXO33, FBXO43, FCAMR, FCGR2A, FCGR2C, FDPS, FEM1A, FERMT3, FGD1, FGD5, FGF1, FGF18, FGF2, FGF5, FGFBP1, FGFR4, FGL2, FHDC1, FIBCD1, FITM2, FJX1, FKBP14, FKBP5, FLG, FLRT1, FLRT2, FLRT3, FLT4, FMN1, FMN2, FMO4, FN3K, FOSB, FOSL1, FOSL2, FOXC1, FOXD4, FOXD4L1, FOXJ3, FOXM1, FOXO1, FOXQ1, FOXRED2, FRAS1, FRAT1, FREY1, FRG1, FRMPD1, FRMPD2, FRRS1, FSCN2, FSTL4, FTCDNL1, FZD4, G0S2, GAA, GAB2, GABBR1, GABBR2, GABRB3, GAD1, GADD45A, GADD45B, GAL, GALNT12, GALNT14, GALNT18, GALNT5, GALNT6, GALNT7, GAREM1, GAREM2, GARNL3, GATA3, GATD1, GATD3, GBP2, GCC1, GCNA, GCNT7, GDF11, GDF15, GDPD1, GDPGP1, GEM, GEN1, GET4, GFPT2, GGCT, GGT7, GHITM, GHRL, GINS2, GINS4, GJB3, GJB5, GJC2, GK5, GLA, GLB1L2, GLDC, GLIPR2, GLIS1, GLYATL1B, GLYATL2, GNAZ, GNB1L, GNB3, GNG11, GON7, GOSR1, GOSR2, GPATCH3, GPC2, GPCPD1, GPHN, GPR149, GPR160, GPR161, GPR173, GPR3, GPR61, GPRASP3, GPS2, GPSM2, GRIN1, GRIN2B, GRIN2C, GRIN2D, GRK3, GRPR, GSAP, GSDMB, GSDMD, GSN, GSPT2, GSTA1, GSTA4, GSTP1, GTF2B, GTSE1, GUCA1B, GUCY1A2, GULP1, GXYLT2, GZF1, H1-2, H1-3, H1-4, H1-5, H2AC11, H2AC12, H2AC13, H2AC14, H2AC16, H2AC18, H2AC19, H2AC20, H2AC21, H2AC4, H2AC6, H2AC8, H2BC11, H2BC12, H2BC13, H2BC14, H2BC15, H2BC17, H2BC18, H2BC21, H2BC26, H2BC3, H2BC5, H2BC9, H3C1, H3C10, H3C12, H3C13, H3C14, H3C15, H3C6, H4C1, H4C11, H4C14, H4C15, H4C16, H4C2, H4C3, H4C5, H4C8, H4C9, H6PD, HACD2, HAGHL, HAL, HARS2, HAUS1, HAUS2, HAVCR2, HBEGF, HBP1, HBQ1, HDAC4, HDAC9, HDX, HECW1, HECW2, HELB, HELLS, HES6, HEXD, HEY1, HHIP, HHIPL2, HILPDA, HIPK3, HIVEP1, HJURP, HKDC1, HLF, HMCN1, HMGA2, HMGB2, HMMR, HOMEZ, HOOK3, HOXA1, HOXA3, HOXA9, HOXB2, HOXB9, HOXC13, HOXC8, HOXC9, HPF1, HPGD, HPX, HRH1, HRK, HRNR, HS3ST5, HSD17B14, HSF4, HSPA14, HSPB1, HSPB6, HSPB8, HSPG2, HTR1D, HTRA3, HUNK, IARS1, ICOSLG, ID3, ID4, IDH3B, IDS, IER2, IFFO1, IFI16, IFI27L1, IFI27L2, IFI35, IFI44L, IFIT1, IFIT3, IFNAR2, IFNGR1, IFT38, IFT70A, IGFALS, IGFBP5, IGFBP6, IGFN1, IGIP, IGSF9B, IK, IKZF3, IL10RA, IL11, IL11RA, IL12RB2, IL17RB, IL1B, IL20RA, IL20RB, IL22RA1, IL31RA, IL33R, IL4I1, IL6, IL6R, IL7R, ILK, IMMP2L, IMPA2, INAVA, INKA1, INPP1, INPP5K, INSIG1, INSM1, INSYN1, INSYN2A, INTS6L, IPPK, IQANK1, IQCE, IQGAP3, IRAK1, IRAK1BP1, IRS1, IRS2, IRX5, ISCU, ISG20L2, ISL1, ISL2, ITGA10, ITGA4, ITGB1BP2, ITGB3BP, ITGBL1, ITPR1, ITPR3, ITPRID1, ITPRIP, IYD, JAM2, JAM3, JHY, JKAMP, JMJD6, JPH2, JPH3, KALRN, KANK2, KANTR, KAT14, KAZALD1, KAZN, KCNB1, KCNC4, KCND2, KCND3, KCNG1, KCNG3, KCNH3, KCNJ8, KCTD12, KCTD15, KCTD5, KIAA0319, KIAA0319L, KIAA1143, KIAA1549L, KIF11, KIF12, KIF14, KIF15, KIF18B, KIF20A, KIF23, KIF24, KIF27, KIF2C, KIF4A, KIFC1, KIRREL1, KISS1R, KLF15, KLF2, KLF4, KLF7, KLHL13, KLHL23, KLHL28, KLK14, KLK4, KLRG2, KMO, KNL1, KNTC1, KRT13, KRT15, KRT16, KRT17, KRT20, KRT32, KRT4, KRT6A, KRT6B, KRT6C, KRT8, KRT81, KRT86, KRTCAP2, KTI12, KYNU, L1CAM, L3HYPDH, L3MBTL4, LAG3, LAMA1, LAMA3, LAMB3, LAMP1, LAMP3, LANCL1, LAPTM4A, LATS2, LBH, LCA5L, LDLR, LDLRAD3, LDOC1, LEAP2, LENG1, LEPR, LEPROT, LFNG, LGALS3, LGI2, LGR5, LGR6, LIG1, LIG3, LIG4, LIN37, LINS1, LIPG, LLPH, LMNB1, LMO3, LMX1B, LOXL1, LPCAT2, LRFN5, LRIT3, LRP11, LRP8, LRRC20, LRRC26, LRRC3, LRRC38, LRRC56, LRRC66, LRRC75B, LRRC8C, LRRIQ1, LRTM3, LSAMP, LSG1, LSMEM1, LSS, LTB4R, LTB4R2, LTBP1, LUM, LVRN, LYPD1, LYRM1, MAB21L2, MAB21L3, MACROD2, MAD2L1, MAD2L1BP, MAFK, MAGEA10, MAGEA2, MAGEA4, MAGEB17, MAGEE1, MAGEH1, MAML2, MAML3, MAN1C1, MAOA, MAP1LC3B, MAP1S, MAP2, MAP2K2, MAP3K11, MAP3K12, MAP3K14, MAP7D2, MAPK10, MAPK6, MAPK7, MAPKAPK3, MATK, MATN3, MATR3, MB21D2, MBD1, MBIP, MCM10, MCM3, MCM4, MCM5, MCM7, MCOLN2, MDGA1, MDH1B, ME3, MED10, MED26, MED6, MED8, MEF2D, MEGF6, MEIOC, MELK, MELTF, MERTK, MESD, MET, METTL16, METTL8, MEX3A, MFAP1, MFAP4, MGAT3, MGME1, MGST1, MIB1, MICAL2, MICB, MIDN, MIEF2, MIMS2, MINAR1, MINDY4, MIPEP, MISP, MITF, MKI67, MLF1, MLXIPL, MMAB, MMP1, MMP10, MMP11, MMP25, MMP3, MMS22L, MN1, MND1, MNS1, MOB3B, MOCOS, MOCS3, MORC4, MORN4, MOXD1, MPHOSPH10, MPHOSPH9, MPV17L, MPZL3, MRM1, MRPL10, MRPL2, MRPL44, MRPL55, MRPS24, MRPS25, MS4A8, MSI1, MSLN, MSMB, MSMO1, MSRB3, MSX2, MT1G, MT3, MTA1, MTARC1, MTCL2, MTF1, MTHFD1, MTNAP1, MUC5AC, MUC6, MUL1, MVD, MVP, MXD1, MXD3, MXRA8, MYB, MYBL2, MYCN, MYEOV, MYH10, MYL12B, MYLK2, MYO15B, MYO18A, MYO19, MYOM1, MYPN, MZB1, NAALADL2, NADSYN1, NAGA, NAIF1, NALF1, NANP, NAP1L3, NAPA, NBDY, NBN, NCAPD2, NCAPD3, NCAPG, NCAPG2, NCAPH, NCBP2AS2, NCF2, NDC80, NDE1, NDRG2, NDRG3, NDST1, NDUFAF1, NECAB1, NEIL3, NEK2, NEMP2, NES, NEURL1, NEURL1B, NEXN, NFIC, NGDN, NGF, NHLRC1, NHLRC2, NIBAN1, NID1, NINL, NIPAL2, NIPSNAP2, NIT2, NKAIN1, NKD1, NKIRAS2, NKX2-5, NKX6-1, NLGN4X, NLN, NLRC4, NMNAT2, NMNAT3, NMU, NNMT, NOP9, NOPCHAP1, NOS1, NOTCH1, NOX5, NPAS3, NPDC1, NPHP1, NPIPB11, NPTX1, NPTXR, NPY1R, NR3C1, NR4A1, NR4A2, NR4A3, NRBF2, NRBP2, NREP, NRG2, NRGN, NRM, NRN1, NRTN, NSA2, NSUN5, NT5DC3, NT5M, NTN4, NUDT14, NUF2, NUP210, NUP62CL, NUSAP1, NWD1, NWD2, NXPE1, NXPH4, OAS3, OASL, OBI1, OBSCN, OIP5, OLFM2, OLFML3, ONECUT3, OPRD1, OR51E1, ORAI1, ORAI3, ORC6, OSER1, OTUD1, OTX1, OVGP1, OXTR, P4HA1, PACRG, PADI2, PALD1, PALM2AKAP2, PANX2, PAPLN, PAQR4, PAQR5, PAQR6, PARPBP, PARS2, PAX8, PBK, PBOV1, PCBD1, PCBD2, PCDH11X, PCDH11Y, PCDH7, PCDHA10, PCDHA11, PCDHAC1, PCDHAC2, PCDHB10, PCDHB2, PCDHB3, PCDHB4, PCDHB5, PCDHB8, PCDHB9, PCDHGA1, PCDHGA7, PCDHGB5, PCDHGB6, PCK2, PCLAF, PCLO, PCNA, PCNX3, PCSK6, PCSK9, PCYOX1L, PDE10A, PDE1C, PDE2A, PDE3A, PDE3B, PDE4B, PDE9A, PDGFD, PDIA2, PDK4, PDPK1, PDRG1, PEAK3, PEAR1, PECAM1, PECR, PEG3, PELI3, PELO, PER3, PET100, PEX11A, PEX16, PFKFB3, PFKFB4, PGAP3, PGBD4, PGC, PGM5, PHAF1, PHAX, PHC1, PHEX, PHF11, PHF19, PHKA2, PHKB, PHKG1, PHLDA1, PHLDA3, PHOSPHO2, PI4K2B, PID1, PIF1, PIGA, PIGC, PIGL, PIGN, PIGR, PIGV, PIK3R4, PIMREG, PINK1, PIP4P1, PIR, PITPNM3, PKD1L1, PKDCC, PKDREJ, PKHD1, PKIB, PKMYT1, PKN3, PKNOX2, PLA1A, PLA2G3, PLA2G4C, PLAAT4, PLAG1, PLAGL1, PLAT, PLBD2, PLCB2, PLCB4, PLCH1, PLCXD3, PLD1, PLD2, PLEKHB2, PLEKHG1, PLEKHG4B, PLEKHH1, PLIN1, PLIN4, PLIN5, PLK2, PLK3, PLK4, PLOD2, PLPP4, PLPPR3, PLXNA4, PLXND1, PM20D2, PMAIP1, PMS1, PNCK, PNMA1, PNPLA3, PNPLA8, POC1A, PODN, POFUT2, POFUT4, POGLUT1, POLE, POLE2, POLQ, POLR1G, POLR3G, POMZP3, PON2, POP1, POPDC3, POTEF, POU2AF2, POU2AF3, POU2F2, POU5F2, POU6F1, PP2D1, PPARG, PPCDC, PPFIA2, PPFIA4, PPIC, PPIP5K1, PPM1F, PPP1R15A, PPP1R3F, PPP2R3A, PPP4R3A, PRAC1, PRC1, PRDM1, PRDM4, PRDM8, PRELID2, PRELID3A, PRIM1, PRKAB1, PRKCH, PRKG1, PRKX, PRMT3, PROM2, PROX1, PRPF18, PRPF3, PRPF4, PRPS2, PRR11, PRR15, PRR3, PRR5L, PRR7, PRRG4, PRRT2, PRSS16, PRSS3, PRTG, PRX, PRXL2B, PSEN2, PSENEN, PSKH1, PSRC1, PTER, PTGDR2, PTGER1, PTGER4, PTGFR, PTGS2, PTHLH, PTP4A3, PTPN18, PTPN22, PTPRB, PTPRD, PTPRH, PTPRM, PTPRN2, PTPRR, PTTG1, PUS7L, PUSL1, PXMP2, PXMP4, PYCR3, PYGM, QRFP, QSER1, RAB15, RAB26, RAB36, RAB39B, RAB3B, RAB42, RAB5C, RAB6D, RACGAP1, RAD51, RAD51AP1, RAD51D, RAD54B, RAD54L, RADX, RAE1, RALGAPA2, RALGPS1, RALYL, RAMAC, RANBP6, RAPGEF4, RAPGEFL1, RASD1, RASGRF2, RASL11A, RB1CC1, RBBP5, RBBP9, RBFA, RBL1, RBM12, RBM22, RBM4, RBM42, RBM44, RBM48, RBP1, RBP7, RBPMS2, RCAN3, RCBTB2, RCC1, RCN1, RCN3, RCOR2, RDH11, RDH16, RDM1, REEP6, RELN, RET, RFC5, RFLNB, RFX8, RGL4, RGS13, RGS4, RGS5, RGS6, RGS9, RHNO1, RHOU, RHOV, RIBC2, RILP, RIMS1, RIMS3, RIOK2, RIPK4, RIPPLY3, RMI2, RMND5A, RND3, RNF103-CHMP3, RNF144A, RNF152, RNF157, RNF167, RNF170, RNF207, RNF25, RNF32, RNF40, RNFT2, RNMT, RP1, RP1L1, RPA2, RPA4, RPH3AL, RPP14, RPS6KA2, RRAGC, RRH, RRM1, RRM2, RRN3, RSAD2, RSKR, RTKN2, RTL10, RTN1, RTN4RL2, RUMY1, RUMY2, RUMY4, RUNDC3A, RYR3, S100A16, S100A2, S100A3, S100A4, S100A6, S100A9, S100P, S1PR2, SACK1D, SACK1E, SAMD12, SAMD13, SAMD9, SAMSN1, SAP18, SAPCD2, SARDH, SASS6, SAT1, SAXO4, SAXO5, SBDS, SBK1, SCAND3, SCARA3, SCARA5, SCD, SCEL, SCIN, SCMH1, SCN8A, SCNM1, SCNN1A, SCNN1G, SCRG1, SCX, SDCBP, SDCBP2, SDE2, SDHAF4, SDK1, SEC14L2, SEC31B, SECTM1, SELENOK, SELENOM, SELENON, SELL, SEMA3G, SEMA5A, SEMA6B, SEPTIN3, SERINC1, SERINC5, SERPINB2, SERPINB5, SERPINB7, SERPINB8, SERPINB9, SERPINE2, SERTAD1, SERTAD3, SF3B4, SF3B6, SFRP1, SFXN2, SFXN5, SGCD, SGCE, SGK3, SGO1, SGO2, SGPP1, SGSM1, SH2D2A, SH2D4A, SH3BGR, SH3BGRL3, SH3GL2, SH3GLB2, SH3PXD2A, SH3PXD2B, SH3RF2, SHANK1, SHC3, SHC4, SHF, SHH, SHISA2, SHISA3, SHMT1, SHOC1, SIGMAR1, SIK1, SIL1, SIRT1, SIRT2, SIRT5, SKA1, SKA3, SKAP2, SKIDA1, SKP2, SLC12A5, SLC13A3, SLC13A4, SLC14A1, SLC16A1, SLC16A10, SLC16A13, SLC18A2, SLC18B1, SLC19A1, SLC1A5, SLC22A31, SLC23A3, SLC25A15, SLC25A21, SLC25A40, SLC25A43, SLC27A1, SLC29A1, SLC2A13, SLC2A4, SLC30A3, SLC30A4, SLC35B1, SLC35D4, SLC35E4, SLC35F3, SLC36A1, SLC38A5, SLC39A3, SLC3A1, SLC40A1, SLC43A1, SLC43A3, SLC44A5, SLC45A1, SLC46A3, SLC47A2, SLC4A4, SLC5A1, SLC5A2, SLC60A1, SLC67A1, SLC6A11, SLC6A12, SLC6A4, SLC71A1, SLC9A6, SLCO2A1, SLCO5A1, SLFN5, SLITRK1, SLITRK6, SLPI, SLU7, SMAGP, SMC1A, SMC4, SMCO2, SMCR8, SMIM12, SMIM3, SMKR1, SMN1, SMN2, SMO, SMOC1, SMTNL2, SMYD2, SNAI2, SNIP1, SNRPB2, SNRPC, SNX15, SOAT1, SOD3, SORBS1, SORBS2, SORCS2, SORD, SORL1, SOWAHB, SOX11, SOX18, SOX21, SPA17, SPAG4, SPAG5, SPARCL1, SPATA2, SPATA21, SPATA31G1, SPATA6, SPATC1, SPC24, SPC25, SPCS3, SPDYE1, SPDYE12, SPDYE2, SPDYE3, SPIDR, SPIN2A, SPINK1, SPMAP2L, SPNS1, SPOCD1, SPOCK2, SPON1, SPRED2, SPRY2, SPSB2, SPSB3, SPTBN4, SPTY2D1, SQLE, SRCIN1, SREBF1, SREBF2, SRFBP1, SRGN, SRP14, SRRM5, SSC5D, SSTR1, SSUH2, ST6GALNAC1, STAB1, STAC3, STAG3, STAM, STARD4, STARD5, STARD9, STBD1, STC2, STEAP2, STEAP3, STK32A, STMN3, STMN4, STOM, STOX1, STOX2, STRAP, STRIP2, STUM, STX11, STX16, STX19, STX2, STXBP4, STXBP5L, STYXL1, SUDS3, SULF1, SULF2, SULT1A1, SUN2, SUPT4H1, SUPT5H, SVEP1, SYCP2, SYF2, SYNE1, SYNE2, SYNE3, SYNGR1, SYNM, SYNPO, SYT11, SYT5, SYT7, SYTL1, TAB1, TACC3, TAF13, TAF1A, TAF7L, TARBP1, TAS2R4, TBC1D16, TBC1D31, TBCD, TBPL1, TBX15, TBX20, TCF19, TCFL5, TCN2, TDRP, TECTA, TELO2, TENM3, TENT5A, TENT5B, TERT, TES, TET1, TEX14, TEX9, TFB2M, TFDP1, TFIP11, TFPI2, TGFB2, TGFBI, TGM2, THAP7, THBS3, THEM4, THEMIS2, THNSL1, THSD1, THSD4, THSD7A, TICRR, TIMCC, TIMELESS, TIMP1, TIPARP, TIPE1, TK1, TLCD3A, TLE2, TLE5, TMC5, TMCO1, TMCO4, TMED7, TMEM117, TMEM120B, TMEM127, TMEM132A, TMEM143, TMEM145, TMEM150C, TMEM154, TMEM156, TMEM158, TMEM171, TMEM178A, TMEM178B, TMEM198, TMEM200A, TMEM208, TMEM218, TMEM237, TMEM254, TMEM42, TMEM45A, TMEM47, TMEM52, TMEM64, TMEM74B, TMEM81, TMEM8B, TMEM91, TMOD2, TMPO, TMPRSS11E, TMPRSS5, TMPRSS9, TMSB15A, TMT1A, TMTC4, TNC, TNFRSF11A, TNFRSF11B, TNFRSF12A, TNFRSF13C, TNFRSF9, TNFSF15, TNFSF4, TNNC1, TNNT1, TNXB, TOP2A, TOP6BL, TP73, TPO, TPRG1L, TPX2, TRABD2B, TRAF3IP3, TRAPPC2B, TRAPPC2L, TRHDE, TRIM29, TRIM5, TRIM54, TRIM58, TRIM6, TRIM65, TRIM66, TRIOBP, TRIP13, TRIQK, TRMT10C, TRMT112, TRMT2B, TRMT61A, TRNP1, TROAP, TRPM5, TSEN15, TSEN2, TSHZ3, TSN, TSPAN11, TSPAN5, TSPOAP1, TSPYL2, TSPYL5, TSSC4, TSSK6, TTC12, TTC19, TTC39B, TTC4, TTC6, TTC7B, TTF2, TTK, TTLL1, TTLL6, TTYH3, TUB, TUBB3, TUFT1, TUSC2, TVP23C, TXK, TXLNB, TXNDC16, TXNL4B, TYMS, TYRO3, TYRP1, TYSND1, U2AF1L4, UBALD1, UBE2C, UBE2QL1, UBOX5, UBXN1, UBXN11, UFL1, UGCG, UGGT2, UGT8, UHRF1, UNC13C, UNC5C, UNC5D, UNG, UPK3A, UPP1, UQCC4, USP12, USP13, USP43, USPL1, UST, UTP3, UTS2, VASH2, VCPKMT, VEGFA, VEGFC, VGF, VILL, VIPR1, VPS18, VSIG1, VSIG10, VSIG10L, VSIR, VSTM2L, VWA2, VWA5A, WDHD1, WDR19, WDR27, WDR45B, WDR49, WDR5B, WDR62, WDR74, WDR76, WDR83OS, WHAMM, WIPF3, WIPI2, WNK3, WNT10B, WNT2B, WNT5A, WSB1, WSCD1, XDH, XG, XK, XKR9, XRCC2, XRCC3, XTBD1, XYLB, XYLT1, YBEY, YJEFN3, YOD1, YPEL1, YPEL3, YRDC, YTHDF1, YTHDF2, YY2, ZBED3, ZBTB43, ZBTB49, ZBTB6, ZC2HC1A, ZC3H12B, ZC3H15, ZC3HAV1L, ZC4H2, ZCCHC18, ZCCHC24, ZCWPW1, ZDBF2, ZDHHC11B, ZEB1, ZFAND2A, ZFPM2, ZFYVE1, ZGPAT, ZIC2, ZIK1, ZKSCAN5, ZMAT1, ZMYND15, ZNF117, ZNF132, ZNF136, ZNF165, ZNF200, ZNF211, ZNF212, ZNF222, ZNF223, ZNF25, ZNF256, ZNF263, ZNF266, ZNF281, ZNF304, ZNF317, ZNF324, ZNF329, ZNF334, ZNF33B, ZNF34, ZNF346, ZNF365, ZNF367, ZNF384, ZNF385B, ZNF394, ZNF395, ZNF408, ZNF410, ZNF439, ZNF468, ZNF488, ZNF490, ZNF491, ZNF513, ZNF516, ZNF547, ZNF548, ZNF552, ZNF555, ZNF557, ZNF559-ZNF177, ZNF568, ZNF573, ZNF582, ZNF587B, ZNF589, ZNF597, ZNF610, ZNF619, ZNF622, ZNF668, ZNF669, ZNF677, ZNF681, ZNF691, ZNF7, ZNF707, ZNF728, ZNF771, ZNF773, ZNF776, ZNF79, ZNF805, ZNF830, ZNF836, ZNF843, ZNF844, ZNF85, ZNF852, ZNF879, ZNG1E, ZNRD2, ZPLD1, ZSCAN25, ZSWIM6, ZSWIM9, ZUP1, ZWILCH, ZWINT, ZYG11A, ZZEF1

Column: 41467_2020_15815_MOESM9_ESM.xlsx-Tab4-PC3_xenograft-Unnamed_1
Caption: To uncover the mechanisms of action of E**7**  Supplementary Data 7
Genes (1353): A1CF, AARSD1, AASS, ABCA3, ABCC11, ABCC4, ABHD12B, ABLIM2, ACAA2, ACACA, ACBD4, ACCS, ACER2, ACKR5, ACP3, ACP7, ACTR3, ADA2, ADAM12, ADAM19, ADAM20, ADAM21, ADAM22, ADAM32, ADAM8, ADAMTS13, ADAMTS14, ADAMTS15, ADAMTSL4, ADAP1, ADCY10, ADGRB1, ADGRB2, ADGRG1, ADGRL3, ADH1C, ADORA2B, ADPRH, ADRB1, AEBP1, AFAP1L1, AGER, AGPAT4, AGR3, AIFM3, AK5, AK7, AKAP7, AKR1E2, AKR7A2, ALDH3B1, ALK, ALKAL2, AMACR, AMH, AMOTL2, AMZ1, ANG, ANGPTL1, ANGPTL4, ANKHD1, ANKRD1, ANKRD65, AOC2, AOC3, AP2B1, AP5S1, APCDD1L, APOBEC3B, APOBEC3C, APOBEC3D, APOBEC3F, APOL1, ARC, ARHGAP23, ARHGAP30, ARHGAP33, ARHGEF26, ARHGEF37, ARHGEF6, ARHGEF9, ARK2C, ARL15, ARL6IP4, ARNT2, ARPIN, ARSA, ARSB, ASAH2, ASAP3, ASF1B, ASPDH, ASPNAT, ASPRV1, ATAD3B, ATF3, ATF5, ATG16L2, ATP10D, ATP1A3, ATP23, ATP2A3, ATP2B3, ATP2B4, ATP6V0C, ATP6V1C2, ATP9A, ATRIP, AURKC, AUTS2, B3GALT2, B3GALT5, B3GNT3, B3GNT4, B3GNT6, B4GALNT3, B4GALT4, B9D1, BCAT1, BCKDHA, BCL11A, BCL2A1, BCL7A, BDH1, BDNF, BEAN1, BEND4, BEND5, BICDL2, BIK, BNC1, BRINP3, BRIP1, BSPRY, BTBD18, BTC, BTN3A2, BUD31, C10orf143, C17orf58, C1QL1, C1QL3, C1QTNF12, C1QTNF7, C1orf21, C1orf50, C5, C6orf132, C7orf25, C9orf152, C9orf40, CACNG8, CADM1, CADM2, CALCRL, CAMK2B, CAMK2N2, CAMKK1, CAPN2, CARF, CARNS1, CAVIN4, CBLC, CBLN3, CBR3, CBX7, CCBE1, CCDC110, CCDC122, CCDC127, CCDC154, CCDC181, CCDC61, CCDC62, CCDC71, CCDC73, CCDC74A, CCDC74B, CCDC81, CCDC83, CCL28, CCN1, CCN2, CCN4, CD109, CD70, CDC25B, CDC25C, CDC42EP1, CDC45, CDCA4, CDCA7, CDH15, CDK11A, CDKN1A, CDS1, CEACAM1, CEL, CEND1, CENPI, CENPM, CEP295NL, CEP78, CFAP251, CFAP44, CFAP45, CFAP96, CFD, CFP, CGN, CGNL1, CHRM1, CHRNG, CHST10, CHST14, CHST7, CILP2, CIMAP1B, CIMAP3, CIP2A, CIT, CKB, CLCN5, CLDN1, CLDN15, CLEC2D, CLMN, CLN3, CLSPN, CLSTN1, CLUL1, CLYBL, CMYA5, CNFN, CNIH3, CNTD1, CNTN1, CNTN2, CNTNAP1, CNTNAP3, COL13A1, COL17A1, COL18A1, COL1A1, COL21A1, COL28A1, COL4A2, COL6A1, COL6A2, COL6A3, COL8A1, COL8A2, COL9A2, COLQ, COPZ2, COQ2, CORO1A, COX6B2, CPA6, CPAMD8, CPLX1, CRABP2, CRAT, CRHR2, CRIP2, CRYGS, CSF3, CSPG4, CSPG5, CTDSP1, CTF1, CTNNBIP1, CTSO, CTSZ, CTTNBP2, CTXN1, CXCL12, CXCL2, CXCL3, CXCL6, CYB5R2, CYBB, CYFIP2, CYP2J2, CYP2U1, CYP39A1, CYP3A5, CYP46A1, CYP51A1, CZIB, DACH1, DACT3, DCAF4L1, DCAKD, DCDC2B, DCP1B, DDB2, DDR2, DDX43, DDX47, DDX55, DDX59, DEGS2, DEPDC1, DEPP1, DGKB, DHFR, DHRS2, DHRS4, DHRS4L2, DHTKD1, DIABLO, DLG3, DLGAP1, DLL1, DLL4, DLX2, DNAH10, DNAH12, DNAJB7, DNAJC18, DNAJC25, DNALI1, DNASE2B, DNMT3A, DNPH1, DNTTIP1, DOCK1, DOCK8, DOK1, DOP1B, DPH7, DPP4, DPYD, DPYSL3, DPYSL4, DRP2, DTL, DTX3L, DTX4, DUSP1, DUSP2, DUSP22, DYNC1I1, DYRK1B, DZIP1, DZIP3, E2F2, E2F8, EBF4, EBLN2, ECE1, ECI2, ECM1, EDN1, EEF1AKMT3, EFCAB12, EFEMP2, EFHD1, EFNA3, EFNB3, EFR3B, EGR1, EGR2, EHD2, EHD3, EHF, EIF4A1, EIF4E3, ELFN2, ELMO3, ELOVL2, ELOVL6, EMC6, EMID1, EMP1, EN2, ENDOD1, ENDOG, ENPP1, ENTPD1, ENTPD2, ENTPD3, ENTPD5, ENTPD8, EOMES, EPB41L4A, ERAP1, ERAP2, ERMAP, ERO1A, ERVH48-1, ERVK3-1, ERVMER34-1, ESM1, EVL, F11R, F2RL3, F3, F5, FA2H, FAAH, FADS1, FAM107A, FAM110A, FAM120C, FAM131B, FAM149A, FAM184A, FAM184B, FAM20C, FAM3B, FAM76A, FAM89A, FAR2, FBLN7, FBXO2, FBXO43, FCAMR, FEM1A, FERMT1, FEV, FGF1, FGF12, FGF18, FGGY, FGL2, FHAD1, FILIP1L, FKBP5, FLG, FNDC11, FNDC4, FOXL1, FOXRED2, FSD1, FSIP1, FSTL4, FUOM, FZD1, GAA, GABARAP, GABBR2, GABRA3, GADD45B, GAL, GALNT12, GALNT14, GALNT18, GALNT5, GALNT6, GALNT7, GAREM2, GARIN5A, GBP2, GCNT7, GDF11, GDF15, GDPD3, GFOD1, GFPT2, GGT1, GINS2, GIPR, GJB2, GLDC, GLIPR2, GLIS1, GLT8D2, GLTPD2, GLUD1, GNB3, GNG13, GNG2, GOLPH3L, GON7, GPNMB, GPR137C, GPR143, GPR157, GPR158, GPR162, GPR22, GPR39, GPR61, GPR63, GPRASP3, GPS2, GPT, GPX2, GREB1, GRID2, GRID2IP, GRIK1, GRIN2B, GRIN2C, GRIN2D, GRPR, GSAP, GSDMD, GSTA4, GUCA1B, GUCY1A1, H1-2, H1-3, H1-4, H2AC11, H2AC12, H2AC13, H2AC14, H2AC16, H2AC18, H2AC19, H2AC20, H2AC21, H2AC4, H2AC6, H2AC8, H2BC11, H2BC12, H2BC13, H2BC14, H2BC15, H2BC17, H2BC18, H2BC21, H2BC3, H2BC5, H2BC9, H3C1, H3C10, H3C13, H3C14, H3C15, H3C2, H3C3, H3C7, H4C1, H4C11, H4C12, H4C14, H4C15, H4C2, H4C3, H4C5, H4C8, H6PD, HACD1, HAL, HAPLN1, HAS2, HAS3, HAVCR2, HCLS1, HES2, HES7, HEXD, HGD, HGF, HGSNAT, HHIPL1, HILPDA, HIVEP3, HMCN1, HMGCS2, HMMR, HNF1B, HOMEZ, HOXC4, HPGD, HPS1, HPSE, HRK, HSD17B2, HSPB6, HSPG2, HTR2B, HTRA3, IBA57, ID2, IFFO2, IFI27L2, IFNLR1, IGF2, IGFALS, IGFBP3, IGIP, IGSF22, IGSF9, IKZF2, IL12RB2, IL17D, IL1RAPL1, IL20RA, IL20RB, IL22RA1, IL23A, IL24, IL27RA, IL6, IMPA2, IMPG2, INAVA, INPP4B, INSIG1, INTS3, INTS6L, IPO4, IQANK1, IQCN, IQGAP3, IQUB, IRF9, ISL2, ITGA10, ITGA4, ITGA6, ITGB2, ITGB3, ITGB4, ITPKB, ITPRID1, IYD, JAGN1, JAK3, JAKMIP1, JAM2, JCAD, JOSD2, KALRN, KAT14, KATNAL1, KATNAL2, KBTBD8, KCNC3, KCND3, KCNJ13, KCNK12, KCNK15, KCNN1, KCNT1, KCTD15, KCTD21, KDR, KIAA0040, KIAA0319, KIAA1210, KIF11, KIF12, KIF15, KIF5C, KIFC1, KISS1R, KLB, KLK10, KLK11, KLK13, KLK5, KNL1, KRCC1, KREMEN1, KREMEN2, KRT20, KRT6C, KRT7, KRT75, KRT81, KRT86, KRTCAP2, LAG3, LAMA1, LAMA3, LAMB2, LAMC3, LBH, LDLR, LDLRAD4, LEKR1, LGALS1, LGALS3BP, LGMN, LHPP, LHX9, LIN28B, LIN37, LIPG, LIPT2, LIX1, LMNTD2, LMO4, LMTK1, LNX1, LOC102724594, LOXL2, LOXL4, LPAR5, LRIT3, LRP8, LRRC26, LRRC3, LRRC38, LRRC4, LRRC56, LRRC7, LRRC75A, LRRN1, LRTM3, LSMEM1, LSS, LTBP1, LTBP2, LTBP4, LVRN, LYG1, LYPD6, LYRM9, MACROD2, MAGEH1, MAN2B2, MANSC1, MANSC4, MAP1LC3A, MAP2K6, MAP7D2, MATCAP1, MATN3, MBLAC2, MBOAT1, MBP, MCM10, MCOLN2, MDH1B, MEGF6, MEIOC, MELTF, METRNL, METTL18, MFSD2A, MGMT, MIMS2, MINAR1, MMP11, MMP13, MMP14, MMP3, MMRN2, MOCS1, MOSMO, MPP2, MPZL3, MRC2, MRM1, MRPS24, MSLN, MSMO1, MSRB2, MSS51, MSX2, MTHFD1, MTSS1, MTURN, MUC1, MUC3A, MUC5AC, MUC5B, MUSK, MYB, MYBL1, MYBL2, MYH15, MYH7B, MYL9, MYLK2, MYO15A, MYO15B, MYO18A, MYO5C, MYORG, MYPN, N4BP3, NAALAD2, NAALADL2, NACAD, NAGA, NANOS3, NAPEPLD, NAPRT, NAV3, NCOA5, NDE1, NDP, NDUFV2, NECAB1, NEIL3, NEURL1B, NFATC2, NFKBIZ, NGEF, NID1, NIPAL1, NIPAL2, NIPSNAP2, NIPSNAP3A, NME2, NNAT, NNMT, NNT, NOL8, NOMO1, NOMO2, NOS1, NOSTRIN, NOX5, NOXA1, NPAS2, NPNT, NPTX1, NPY1R, NR4A3, NRIP3, NRK, NRM, NT5E, NT5M, NTNG2, NUAK2, NUCB1, NUDT11, NUDT14, NUDT18, NUF2, NUP210, NUP62CL, NWD2, NXPE1, OGDHL, OGFOD3, OLFM2, OLFML2A, OLFML3, OPN1SW, OPN3, OPRD1, OPRL1, ORAI1, ORAI3, OTUB2, OVGP1, P2RY2, P3H3, P4HA1, PADI2, PALD1, PALM, PALM2AKAP2, PALM3, PALMD, PAM, PANK1, PANX2, PAOX, PAQR4, PAQR8, PARP10, PATE4, PCBD2, PCDHB5, PCDHB7, PCDHGA4, PCDHGC5, PCLAF, PCOLCE2, PDCD6, PDE3B, PDE4B, PDZK1, PEAK3, PEDS1, PELI2, PEX11G, PGGHG, PHKG1, PHPT1, PI3, PIGR, PIGV, PIGZ, PIK3CD, PIK3R3, PKD1L1, PKDCC, PKN3, PKP1, PLA2G7, PLAAT4, PLAT, PLBD2, PLCH1, PLCH2, PLCL1, PLD2, PLEKHB1, PLEKHD1, PLEKHG4B, PLEKHG5, PLEKHG6, PLK2, PLPP3, PLPPR5, PLTP, PLXDC1, PLXNA2, PMM2, PMS2, PNMA2, PNPLA3, PODXL2, POGLUT3, POTEF, PP2D1, PPARD, PPM1N, PPP1R3F, PRAC2, PRDM11, PRMT2, PROC, PRPF3, PRR11, PRR5L, PRRT2, PRSS16, PRSS23, PRSS48, PRSS53, PRTFDC1, PSKH1, PSMA2, PSMA6, PTCD1, PTER, PTGR3, PTGS2, PTP4A3, PTPN5, PTPRE, PUDP, PXMP2, PYCR3, PYGL, PYGM, PYROXD2, QPRT, QRFP, RAB5C, RAPGEF5, RASA3, RASA4, RASGRP1, RASGRP3, RASL11A, RASSF7, RBBP8NL, RBM4, RCAN3, RCN3, RCOR2, RDH16, RDM1, RECK, REG4, RETREG1, RFFL, RFLNB, RFX8, RGS19, RHNO1, RHOBTB1, RHOU, RIMS4, RIN2, RIPK1, RIPOR2, RIPPLY3, RMI1, RMI2, RNASEL, RNF103-CHMP3, RNF122, RNF144A, RNF157, RNF170, RNF182, RORB, RP1L1, RPA4, RPAP2, RPE65, RPH3AL, RPL17, RPS10, RPS6KA1, RPS6KA2, RRAS, RRH, RRM2, RSKR, RTKN2, RTN4R, RTN4RL1, RYR2, S100A14, S100A9, S100P, S1PR1, S1PR2, S1PR3, S1PR5, SAMD11, SAMHD1, SAMSN1, SARDH, SARNP, SBSPON, SCARA5, SCARB1, SCD, SCN4B, SCNN1B, SCNN1G, SCUBE3, SDC1, SDC3, SDHA, SDHAF4, SDK1, SEC14L2, SEMA3E, SEMA3G, SEMA5A, SEPTIN3, SERPINB6, SERPINB9, SERPINE1, SERPINF1, SESN3, SFN, SFRP1, SFXN5, SGCD, SH3BP2, SH3PXD2A, SH3PXD2B, SH3TC2, SHBG, SHC2, SHF, SHISA2, SHOC1, SHOX2, SHROOM3, SIGLEC15, SIRT5, SKP2, SLA2, SLC10A5, SLC12A5, SLC13A4, SLC14A1, SLC16A13, SLC16A2, SLC16A9, SLC18B1, SLC22A31, SLC23A1, SLC23A3, SLC25A18, SLC25A21, SLC25A42, SLC2A10, SLC2A13, SLC2A6, SLC30A3, SLC33A2, SLC35E4, SLC35G6, SLC44A5, SLC47A2, SLC4A8, SLC60A1, SLC66A3, SLC67A1, SLC6A4, SLC7A7, SLC7A8, SLC9A7, SLIT1, SMAP2, SMIM3, SMIM31, SNAI1, SNAI3, SNAPC1, SNTB1, SNX29, SOBP, SOCS1, SORBS2, SORCS2, SORD, SORL1, SOX11, SOX18, SOX21, SP6, SPACA6, SPAG17, SPATA18, SPATA21, SPC24, SPDYA, SPMIP4, SPNS1, SPOCD1, SPOCK1, SPRED3, SPSB3, SPTBN4, SPTLC3, SQLE, SQOR, SRCIN1, SREBF2, SRMS, SRRM5, SSPN, SSUH2, ST3GAL3, ST6GALNAC1, STAC3, STARD4, STAT5B, STEAP3, STK33, STMN1, STMN4, STON1, STOX1, STOX2, STRA6, STX1B, STX2, STXBP4, SULF2, SUMF1, SUSD2, SUSD4, SUSD5, SV2A, SVEP1, SYNC, SYNE2, SYNE3, SYNE4, SYNGR1, SYNJ2, SYT1, SYTL5, TAF1D, TAF7L, TAF9B, TAGLN3, TAPBPL, TARBP1, TBC1D10C, TBCD, TBX15, TBXAS1, TCF19, TCF4, TCN1, TDRD6, TDRP, TECPR2, TECTA, TENM2, TENM4, TERT, TFAP2A, TFF2, TFF3, TGFB2, TGFB3, TGIF2, TH, THAP10, THBD, THBS1, THSD4, TINCR, TK1, TLE2, TLE6, TLN2, TM7SF2, TMCC2, TMCC3, TMCO4, TMEM117, TMEM121, TMEM132A, TMEM139, TMEM143, TMEM156, TMEM161B, TMEM171, TMEM200A, TMEM200B, TMEM200C, TMEM250, TMEM42, TMEM51, TMEM53, TMEM59L, TMEM63C, TMEM64, TMEM86A, TMEM8B, TMEM91, TMPRSS13, TMPRSS15, TMPRSS9, TMT1B, TNFRSF10D, TNFRSF13C, TNFRSF25, TNFSF10, TNFSF15, TNNC1, TNRC6C, TNS1, TNXB, TOP2A, TP53INP2, TPPP3, TRABD2B, TRAPPC2B, TRIM11, TRIM14, TRIM29, TRIM65, TRIOBP, TRPC1, TRPM5, TRPV4, TSACC, TSHZ3, TSKU, TSPAN1, TSPAN10, TSPAN11, TSPAN7, TSPO, TSPOAP1, TSPYL2, TTC12, TTC23L, TTC39A, TTC39B, TTC9, TUB, TUBA1A, TUBA1B, TUBA4A, TUBA8, TUBB4B, TVP23A, TXNDC5, U2AF1, U2AF1L4, UHRF1, UNC5D, UPK3A, USP13, USPL1, UTS2, VAV3, VCPKMT, VGF, VIPR1, VNN1, VSIG10L, VSTM2L, VSTM5, VTN, VWA1, VWA5B2, VWA7, WDR38, WDR76, WDR83, WFDC10B, WFDC3, WNT11, WNT4, WNT5A, WNT9A, YOD1, YPEL4, YY2, ZBTB6, ZBTB8B, ZC3H12A, ZCCHC8, ZDHHC14, ZGPAT, ZMAT1, ZMYND12, ZNF100, ZNF117, ZNF154, ZNF20, ZNF25, ZNF250, ZNF253, ZNF280C, ZNF350, ZNF362, ZNF395, ZNF408, ZNF410, ZNF418, ZNF425, ZNF432, ZNF467, ZNF488, ZNF556, ZNF559-ZNF177, ZNF583, ZNF626, ZNF665, ZNF695, ZNF710, ZNF730, ZNF773, ZNF784, ZNF793, ZNF837, ZNF841, ZNF844, ZNF852, ZNRF3, ZSCAN32
